Source: Rummagene, which extracts columns of genes from supplementary tables. Genes are given as human symbols even where the study used another organism, and not in the table's order.

Genes (1417): AP1G1 RPL7 CXCL14 ZC3H10 LAMB3 FTL LHX1 KCNK7 GRIA4 PFKFB1 CYSLTR1 KLHL3 FNBP1 MAPKAP1 HERC2 RANBP10 CRABP2 SLC51B ZFP28 IL10RA EVX1 SLC9C2 CCDC83 S100A16 AP3D1 DNAH11 PITX1 CD48 TPBG MGST3 KRT8 CLDN7 GPR176 ZNF687 PPP1R1A ANXA6 ANP32E TLR6 C5 ALAD GSTM2 PIP5K1A RASSF5 CABP4 ZNF441 VPS35L PNMA8A SELE ARNT PHETA1 HOXD9 GRID1 WFIKKN1 PTCD2 UCP3 HSD11B2 KIF1A EGR1 SPTSSB CNN1 PSMB10 LCE2D SLC39A1 NUP160 ERCC8 R3HDM2 CHRNA5 LCP1 ECM1 ZCCHC9 ANKRD35 ARB2A KCTD3 DSCAM CHKA PSKH2 H2AX FSIP1 UGT3A1 SLTM HHLA1 PEBP4 PATJ GSC HAMP NRXN2 ALDH1L1 ABAT SLC7A13 PLA2R1 SLFN12 TMEM147 MCMDC2 COL4A5 KMT2A TOP1MT LEFTY2 NPPA DENND1C RAB38 ZNF782 UHMK1 FOXN3 DDX19A FATE1 CSNK2A2 KMT2C TRAPPC4 RASSF7 MYC EIF2S3 TAF7 HSD17B6 SPATA33 ELOF1 THBS4 CTCF HSBP1 ZNF586 NAP1L3 ATCAY CNTN5 IER5 MAN2B2 HNRNPDL MLYCD NDN KRTAP15-1 CHRNA3 RPS15 SORCS2 RCBTB2 SBSN NDST1 RUSC1 KIAA0930 MT1H PLA2G4A CHD1L ASB11 SSTR2 BLOC1S6 LYZ TPM4 CFDP1 CSTPP1 AADAC BRPF1 GLRX2 PMS2 WNT8A ELOVL7 PHF6 XAGE3 KLHL13 CDC42SE2 ZNF443 C1GALT1 CEACAM4 GAN COX7C FEV TSC22D3 FCHO2 ZNF567 PARP10 FOXD2 EMILIN1 USP21 CPNE6 RCN1 ADGRD1 LAP3 VPS4A PTPN3 SF3B5 ZFP1 CTRL SLC35D2 H2BC21 ALKBH4 GPT2 KCNN3 ADAMTSL4 PAX6 GABARAPL2 FHOD1 VEGFB CHD1 KIT CLDN17 PGAP6 MON1B ARHGEF19 ZNF707 CES1 SMIM7 N4BP1 BCAN PTDSS1 CHRDL1 MYL5 HAX1 ANOS1 MT1F MEGF9 PJA2 MOSPD2 RLN3 TTC33 RTL6 CDK8 SNX27 CD79B RNF14 PIEZO1 CDX1 ARPC1A EPSTI1 RAI2 FBXO38 CD3D ALG9 NQO2 NPEPL1 RIPOR1 ATP5MG ZNF671 ZFPM1 GRM5 MTERF3 TSLIG3B TMEM256 CNOT1 B4GALT3 RAB4A GCSAML SAP30L ARHGAP6 IFI16 PAM16 NUP210L VN1R1 NPDC1 NUP153 HARS1 TRIR CXorf38 KCNMA1 SETDB1 ZIK1 ARAP3 MRPS27 MAF1 TSPAN7 GUCA2B KIF3B TRIM23 ATXN7L2 C1orf54 TAAR5 RBM7 MARVELD3 SLC12A2 ZNF273 UBE2L6 PAPSS1 RNF44 PNPLA4 TNP2 NUTF2 BICRA ST8SIA4 OAF PDE6C PRRG3 ADD2 DUSP19 LRRC2 FASTKD2 ATG7 PLXNB3 CABP7 SPATA31E1 USP11 MYOM1 NDUFA10 CSNK1G3 CDH15 CMC2 HORMAD1 TESMIN PHLDB3 PCDH1 CERS2 SLC5A5 LCE1C CFHR5 MLLT11 UFC1 DHX37 RASGRF2 IL13 EPS15L1 PPARGC1B SSBP2 C7 IDH1 S100A10 ITGA2 CYP2W1 STAT1 F2R RFPL2 MRPL24 NAXE ZNF195 SPMIP8 RASAL1 PLAC8L1 SNAP23 PPP2R1B GSTP1 MINDY2 FOXRED1 ARV1 PAWR ASS1 CKS1B PAM SH2D1B PMF1 RP1L1 EMC4 ANKRD27 IQGAP3 HACD1 FBP2 APOC2 LIM2 MBOAT1 OFD1 GZMM INTS8 ENC1 SACK1E PRMT5 ANKRD46 DHFR HAVCR2 TMOD4 VPS72 UBL5 PTS CREB3L4 HERC6 SELPLG XKR6 RAI14 FST DHODH JMJD4 SPHKAP EHD4 BCORL1 GPC3 LTC4S BOD1L1 ALDOB TMOD1 MTDH AIM2 TGFB1 KLK6 RPGR ICAM3 RPS11 EDA ARHGAP1 TNP1 VHL BTBD1 CTDSPL2 BKGD TNPO1 SSBP4 COX4I1 CDK20 IFITM1 GEMIN8 NAP1L4 HDAC10 JRK ATOH1 MANBA OXGR1 SGCZ ZNF627 PLEKHG2 SEC24D VPS9D1 CHAC1 SLC7A6OS POLD3 STK10 IL32 GFOD2 COL24A1 CLTC GYS1 AXDND1 ROR2 STK33 SH3BP5L MCM10 HP SH2D3C RWDD3 DPY19L3 CHST5 ERAP2 LGR4 HTN1 BOLA1 UBE3A SREK1IP1 POLK CST4 SLC30A10 SQSTM1 DTWD2 CD79A CAST GRN RBM4B ATP8B2 NUTM2D PTK2 LCE3E DMGDH MKNK2 APC MTPAP BAZ2A ANKRD45 RANBP17 ZFAND4 AEBP1 MLXIPL MAGEA10 TNFSF4 SYTL5 BDP1 DLG2 RASGRF1 HSPBP1 MB SCAMP3 ITM2C TYK2 INTS2 GATD1 MMP15 KIF2A C1orf21 NOB1 INTS5 ASTL COTL1 SFMBT2 ABCA7 MIXL1 RAPGEF6 RNF126 SPIRE2 PARP8 SLC19A2 SPAG1 GLUD2 CXCL12 ZNF692 SLC12A6 SLC35A4 MCCC2 ARIH1 REPS2 SPINK4 KLK14 MED29 GAPVD1 YTHDC2 SRGAP2 UTP25 TMPRSS5 PBXIP1 C11orf65 GRIK4 COMMD10 NOL7 SIGLEC11 MTREX ISG20L2 SSR4 LGALSL BTG1 CA3 FANCB MACROH2A1 WDR59 MCTP1 SLC52A1 CENPP ATG10 VCPIP1 DES HDAC3 SMAD5 SPOCK1 ADARB2 SLC7A5 FGFR4 LIX1L ZNF606 BCKDHA GSN HSPA8 CNTN2 FAM174A MARK2 GPX4 C5orf15 KIF5B GDF2 RFPL1 NTRK3 ZRANB3 SCML1 ZW10 CCNE2 SETD6 GLMP FCHSD2 ADGRV1 TSPAN15 NEO1 LST1 LILRA4 SLC26A2 ISOC1 UBE2T BNIP1 ALKBH7 BCAT2 CDKAL1 ECPAS FCRL3 YWHAZ NLRC5 PEA15 HAS3 NMUR2 GON4L ZNF653 ABHD8 PRCC FCRL5 PTGDR2 FABP1 TEKTL1 DUSP26 CFAP68 WFDC1 NIPA1 NPM1 LTAP1 KATNB1 GSTO1 VEGFD CAPN12 EMX1 ZCCHC14 TTBK2 PSMD4 SLC35E4 DNHD1 SLIT3 ARRDC3 LPCAT2 MC1R SNRPD2 VCP HES2 CSNK1A1 USF2 RBM12B APOBEC3G DDAH1 ZNRF1 REXO2 REG3A HOXC8 ISL1 MRPL36 MUCL3 RIPK2 CA1 NIP7 DOCK2 ATP5MC3 DCBLD2 RAB27A SPTB CRYGB CARMIL2 SHC1 PARD3 AGTPBP1 NPIPB15 PRRG2 PCDHB9 NFE2 DDX6 CYP2A13 GNL3L APH1A BCAR1 CALB2 EVI5L TOR1AIP2 UCHL3 LPIN2 BCL9 SAP130 MAP3K11 CDV3 ZNF474 BAMBI SOAT1 DPEP3 APOE CD2 DDX46 TCF25 VAV1 GALNT10 MAOA NUP93 TOMM22 POLR2C MRE11 ALDH3A1 LSM11 NLRP14 SGTB ARHGEF4 PRDM6 ZNF319 IL17C PIM3 ASH1L UBR1 PPFIA4 TIPRL C8G GRPR BACE1 CCDC102A TRIM22 RBBP5 STARD4 GOLGA8A BMP8B TKFC ADPGK SLC27A3 ZDHHC1 ZNF548 KCNK4 RIC3 FBXL8 GEMIN7 PPP1R14D FER PURB HERPUD1 ZEB1 ATP6V0D1 BDH2 HLA-DOA CHERP CMTM4 TMPRSS13 DUSP10 SRPRA ZNF488 SLF1 DDR1 SCAMP1 CENATAC CYFIP2 ATM PDGFA SPPL2B CX3CL1 ZBTB43 HSDL1 SLC7A9 TTLL7 CEACAM8 FAM20B ENKD1 UBAP2L OPN3 CMYA5 RAD21 PLK2 DRC11 ZBTB7A ADH5 FAM114A2 TRIM29 CCL26 TLE1 NDUFS2 HSD17B8 GOLPH3L LNPEP STUM IPO11 PRDM10 FAM120A PCDH15 TIMD4 GRIK3 DDX10 MRPS28 CFAP43 TNNT2 DIAPH1 MCC MADCAM1 ERBIN AFF4 EEF2 SLC39A5 CACNA1H GUCY1A2 NCR3 TM6SF2 LARS1 DOK1 CD46 FHL2 STK16 CAMK2A UGCG LSM4 COX5A ZNF430 TMCO1 ZNF106 KLF11 FANCA SLC44A2 MSH3 MAF ANXA13 PAK4 RELN DNAJC6 CD37 GMIP C8orf76 GDA SNAI1 WDR36 MSANTD4 ITM2A NKAPD1 GCGR ZNF709 GNPDA1 CRTAM CLDND2 LDB2 STK3 PDGFD CSK MT1X FZD6 EPHA2 RCSD1 PUDP ZNF773 HOMER1 CNOT8 SNX2 METTL18 MMP20 TSPAN5 CCNH KARS1 PYGO2 ZNF446 ITLN2 ZNF613 EVC NFAT5 NIPA2 OR8G1 PARD6A MPC2 VANGL2 DDB1 TRAPPC6A CYFIP1 MEIS2 SLC7A6 CHI3L1 CDH8 RAD54B ZFYVE16 DAB2 PKP3 GLG1 TUBB3 MAML2 KCTD16 ADAT1 TMEM135 DYRK2 JAML SLU7 SOX14 GALK2 ANP32B TCTA CHRAC1 AP5B1 PLCG2 ADAMTSL1 PAK1 RAD50 HCN4 USP28 TCF15 DBNDD1 TRDMT1 TMEM9 STS CLK2 BORCS6 ABT1 TIMM8B THEM5 KLF2 TMEM248 ARL2BP C1orf210 KLK11 SH3BGRL EPHA4 NFKBIB SLC23A3 SPART CD248 VAMP8 GSTM3 ADGRG3 SPON2 BTNL2 EGR3 ELL2 BATF2 ZBTB16 ZC3HAV1 DAB1 SYCP3 SDHC EML2 NPY4R ZNF551 RASA1 ST3GAL4 KCNK6 JADE2 CPEB4 ALDH2 SREK1 MVD SRCAP ARHGAP30 PDCL NDRG4 STX6 BRMS1 GNB4 CHRNB2 POGZ RACGAP1 EFNA4 FHL1 RFWD3 CTHRC1 HEXB UTP4 MRPL54 PKDREJ KRTCAP3 OXER1 UBQLN4 CKLF TM7SF2 PRKACA GATAD2B RASSF4 PHAF1 BCAM BTBD10 SELENBP1 BCL2L2 RPL29 FXYD7 NFAM1 LYNX1 DYNLRB2 KIF3A LRATD2 BHMT2 PDE7A PPP2R2C CYBC1 TENT4B TERF2IP RPS5 ZNF765 NES NCOA6 SULT4A1 SLAMF6 CLEC10A HACL2 CSRP1 PPARG DCTN4 GFM2 MNDA SLC50A1 ADAMTS15 CCT3 KCNA2 WDR72 ACAA1 GAL3ST1 MTX3 STIP1 TMEM266 RPS16 EFNA3 COMMD3 GZMA PSKH1 HSD17B4 MEAK7 ZC3H11A IKZF2 HMGCR HIKESHI DMXL2 MAL RHBG ETV7 RPL18 GPR83 PCDHGA1 KLHDC4 FAM78A ARHGEF2 SAMD4B SNTB2 SRFBP1 MAN2A1 ATP6V1F MCHR1 TCF19 ST3GAL1 MSN ATP6V0C DMXL1 UVRAG METTL15 PDE4D YTHDC1 HMBS CCDC106 DLL4 HGFAC CES2 ZSWIM6 TLE2 ASAH1 EFEMP2 MEF2C DERL1 BAG1 RBM47 ARHGAP26 CLIC6 AIF1 TECTA AP2A1 FDPS ANK3 SOX30 ATP6V1C1 HSDL2 IBA57 TIMM13 KLHL24 ARMCX1 PRTFDC1 DIRAS2 EPB41L4A QDPR TMEM259 PIK3R1 ERG28 ATP6V0B CCDC8 CYB561D1 JPH1 RTF1 IGFALS POU2AF1 KLC3 CAPNS1 TMEM245 SGK1 CETN3 CRABP1 RHOU C6 NEUROG1 JMY TAB3 BCAS4 COPS2 SCGB1D2 ESRRG TRPC6 RHOBTB3 SRPX NR6A1 ATP2B4 PTPRE LUZP4 FKBP15 TRIP10 SNAPC4 FXYD5 GET3 RAB3A PYGM MAP3K1 ATP1B2 MSI2 SLC30A4 CEBPE ASNSD1 DCP2 LRSAM1 PCOLCE PIGR SIL1 FPR2 SEMA6A TRIM36 PAIP2 CACNB2 AZGP1 CHST11 CELSR2 EDIL3 TMEM37 RSAD1 DRP2 S100A11 POU3F4 KIF21B EPB41L4B DDIT4L MRPS14 KRTCAP2 SYT11 ELL3 THEM4 FCRL2 LGALS2 AURKC PMVK IGSF9 ZNF365 ZMYND15 SLC35E1 TBL1Y IQGAP2 SEMA6D COX6C CNOT3 FA2H RPS4X GET1 PPIG TBCA CDH1 RIPK3 ADGRB1 GALE EDN3 PRMT1 ERGIC1 PURA NNT NDUFS4 NRG2 SOX21 HTN3 LYL1 CALML5 ZFHX2 SCG5 ZNF579 GUCA2A SLC25A2 PINX1 RPRM IWS1 CCDC70 CLMP ZNF177 NTRK1 MMP10 SEPTIN3 ZDHHC7 PDE8B ATP7A PRMT7 C5orf24 CBFB RELL1 SPG7 GANC CARF GALT TRADD AARS1 UGT2B10 P2RX2 WDR41 AP3B1 CMIP DAPK3 TSPYL2 ERF RILP OCA2 NET1 ADGRG5 GIMAP2 ADRB2 SPTBN5 BANP MED19 ZNF507 SH3BGRL3 RPUSD2 DLX3 SHF LPIN3 PHF20L1 CYB5B GNGT1 TEX261 ARL15 NT5DC3 ARRDC2 TENT2 PDC CEMIP KNG1 TMEM255A ZNF558 PCSK4 DIPK1A PCSK7 CACYBP UQCRFS1 EHD2 FCSK TOE1 TNNC2 ADAM19 KHDC4 TRIM10 TXNL4B ICAM4 MYDGF FBH1 E2F5 TMEM62 TAF9 KITLG FGF18 DDX28 DHX38 EMC8 MCAM SMG5 DUOX1 GPRASP1 LMO4 ELL AMELY IDI1 NCLN SYDE1 CLPTM1 ZNF536 SF3B4 PANK3 LENG8 GTPBP3 C6orf62 LAYN FEM1C ADAMTS19 RPS19 LGTN IL2RA SHOX2 TRIM14 RABGAP1 FXYD6 TTC9B DYNC1LI2 GRHL2 PPWD1 RAB8B PAF1 PIGU PCDHB16 DIPK2B OAZ1 ABCC12 CASP8 BRD4 MNS1 NSMCE2 FAM171A1 NDFIP1 OMA1 PDLIM4 ARFRP1 NLGN4X KMT2E KDM6A DPM3 MIER3 LARP1 TBC1D22A CCNE1 GUK1 GNAO1 MTF1 PDE1C RPL13 POP1 ACD SLCO3A1 ZNF444 ZNF276 MINAR1 EXOC3L2 SGSH LAMTOR1 UNC13A BCL9L BMI1 RPS23 TBCK KLK8 ZFP90 STC2 KIFC3 LIN7B LMNB2 TEX12 GRM4 DOK2 NNMT ARMCX4 KIAA0513 DNMT3B CACNB3 SH2D3A CCL22 TK2 NR2F1 HBB BBS2 TMEM65 MAP1LC3B RAB1B IL6R DPF2 MED4 GNMT DQX1 PGK2 C11orf71 VAC14 CDK5R2 ROBO4 ENSA FSTL4 ADORA3 CEACAM21 INKA2 KDELR1 TAF1C PCK1 ADGRL1 NFATC3 IGBP1 ART3 IRF1 TCERG1 CAVIN3 TCOF1 GLI4 LYLDT1 TAS2R5 SAE1 NGFR POLR3C SCFD2 SEPSECS TRPS1 MT2A SLC23A1 UBE2D1 DDX19B FOXP3 MUC1 SF3B3 MLKL THSD1 ZFHX3 VILL OTUD6B IPO9 TMEM71 DDX25 DUS2 ZNF182 THAP11 CPNE2 MTMR8 SNAPC2 MPHOSPH6 HSD17B2 XRCC4 DEUP1 ATAD2 TTYH3 DAAM2 SCNM1 NDUFA3 NR3C1 TRIM52 CTSK PHF21B HSPA5 JTB MS4A6A AZIN1 TSSK3 ZNF554 CCDC61 ANKRD11 GABRA1 TEAD4 KIAA2013 CDT1 MTHFSD PDE4C SLC30A5 ZNF426 CCNG1 TENM2 VPS25 WWOX ST3GAL2 AR FBXO31 CLTB ZNF44 TMT1B PJA1 S100A14 EMB CAPS SERPINB9 RB1 NPTXR PMP22 VPS13B
Column: 12864_2015_2100_MOESM1_ESM.xls-Sheet1-METAMATCHED

Paper: PMC4650296
